Source: Rummagene, which extracts columns of genes from supplementary tables. Genes are given as human symbols even where the study used another organism, and not in the table's order.

Genes (20): ATM, BIRC3, CARD11, CD79A, CD79B, CSMD3, CXCR4, DDX3X, FAT1, FBXW7, KLHL6, MUC2, MYD88, NOTCH1, POT1, SF3B1, SPEN, TP53, XPO1, ZMYM3
Column: v1.xml-Table_2-Unnamed_0

Paper: PMC11966649
